Gene lists read by software from the paper's tables and supplementary files (Rummagene). Names were converted to human gene symbols, whatever the organism studied; row order is not kept.

Genes (5): MAP1LC3A, ATG3, GAPDH, TIGAR, ATG5
Column: 8877460.f2.docx-0-Gene_name
Caption: Table S1 Primer sequence used for qPCR  Click here for additional data file

Paper: PMC7836025
